Paper: PMC9137314
Source: Rummagene, which extracts columns of genes from supplementary tables. Genes are given as human symbols even where the study used another organism, and not in the table's order.

Column: sj-docx-1-car-10.1177_19476035221081469.docx-0-Supplementary_table_1_Flow_cytometry_antibodies
Caption: sj-docx-1-car-10.1177_19476035221081469 – Supplemental material for Folate Receptor Expression by Human Monocyte–Derived Macrophage Subtypes and Effects of Corticosteroids  Click here for additional data file
Genes (6): CD80, CD86, CD163, CD68, MRC1, CD14

Column: sj-docx-2-car-10.1177_19476035221081469.docx-0-Supplementary_Table_2_PCR_primer_sequences
Caption: sj-docx-2-car-10.1177_19476035221081469 – Supplemental material for Folate Receptor Expression by Human Monocyte–Derived Macrophage Subtypes and Effects of Corticosteroids  Click here for additional data file
Genes (5): YWHAZ, FOLR2, IL10, TBP, TGFBI
